Paper: PMC7808870
Gene lists read by software from the paper's tables and supplementary files (Rummagene). Names were converted to human gene symbols, whatever the organism studied; row order is not kept.

Column: gi-2020-18-4-e41.nxml--Gene
Caption: each row of Table 2, attributing rank 1 to the least value. We obtain **Table 5**  Table of ranks: ranking by rowsAPOEBRCA1p16Sirtuin 6Sirtuin 1mTORBCL2BECN1BRCA2CCND1FOXO1FOXO3IGF1KlothoSum of ranks
Genes (9): BECN1 BCL2 IGF1 CCND1 BRCA1 APOE BRCA2 FOXO3 FOXO1
